Paper: PMC2605447
Source: Rummagene, which extracts columns of genes from supplementary tables. Genes are given as human symbols even where the study used another organism, and not in the table's order.

Column: 1743-422X-5-140.nxml--Primer
Caption: The RNA was extracted from 2 × **1**  Primers for real-time PCRTLR2TLR3TLR4TLR9IFN-α(1/13)IFN-βMyD88IRF-3TRIF
Genes (5): TICAM1, TLR2, TLR3, TLR4, TLR9
